Gene lists read by software from the paper's tables and supplementary files (Rummagene). Names were converted to human gene symbols, whatever the organism studied; row order is not kept.

Genes (1346): AARSD1, ABHD14B, ABL1, ACAA1, ACAN, ACE2, ACOX1, ACP5, ACP6, ACTA2, ACVRL1, ACY1, ADA, ADA2, ADAM15, ADAM22, ADAM23, ADAM8, ADAMTS13, ADAMTS15, ADAMTS16, ADAMTS8, ADGRB3, ADGRE2, ADGRE5, ADGRG1, ADGRG2, ADH4, ADM, AFP, AGER, AGR2, AGR3, AGRN, AGRP, AGXT, AHSP, AIF1, AIFM1, AKR1B1, AKR1C4, AKT1S1, AKT3, ALCAM, ALDH1A1, ALDH3A1, ALPP, AMBN, AMBP, AMIGO2, AMN, AMY2A, AMY2B, ANG, ANGPT1, ANGPT2, ANGPTL1, ANGPTL2, ANGPTL3, ANGPTL4, ANGPTL7, ANKRD54, ANPEP, ANXA10, ANXA11, ANXA3, ANXA4, ANXA5, AOC1, AOC3, APBB1IP, APEX1, APLP1, APOM, APP, APRT, AREG, ARG1, ARHGAP1, ARHGAP25, ARSA, ARSB, ART3, ARTN, ASAH2, ASGR1, ATF2, ATG4A, ATOX1, ATP5IF1, ATP6AP2, ATP6V1D, ATP6V1F, ATXN10, AXIN1, AXL, AZU1, B4GALT1, B4GAT1, BACH1, BAG3, BAG6, BAIAP2, BAMBI, BANK1, BAX, BCAM, BCAN, BCL2L11, BGN, BID, BIN2, BIRC2, BLMH, BLVRB, BMP4, BMP6, BOC, BPIFB1, BRK1, BSG, BST1, BST2, BTC, BTN2A1, BTN3A2, C19orf12, C1QA, C1QTNF1, C2, C2CD2L, C4BPB, CA1, CA11, CA12, CA13, CA14, CA2, CA3, CA4, CA5A, CA6, CA9, CALB1, CALB2, CALCA, CALCOCO1, CAMKK1, CANT1, CAPG, CARHSP1, CASP1, CASP10, CASP2, CASP3, CASP8, CBLIF, CBLN4, CC2D1A, CCDC80, CCL11, CCL13, CCL14, CCL15, CCL16, CCL17, CCL18, CCL19, CCL2, CCL20, CCL21, CCL22, CCL23, CCL24, CCL25, CCL26, CCL27, CCL28, CCL3, CCL4, CCL5, CCL7, CCL8, CCN1, CCN2, CCN3, CCN4, CCN5, CCS, CD109, CD14, CD160, CD163, CD164, CD177, CD1C, CD200, CD200R1, CD207, CD209, CD22, CD244, CD27, CD274, CD276, CD28, CD2AP, CD300C, CD300E, CD300LF, CD300LG, CD302, CD33, CD34, CD38, CD4, CD40, CD40LG, CD46, CD48, CD5, CD55, CD58, CD59, CD6, CD63, CD69, CD70, CD74, CD79B, CD83, CD84, CD8A, CD93, CD99, CD99L2, CDC27, CDC37, CDCP1, CDH1, CDH15, CDH17, CDH2, CDH3, CDH5, CDH6, CDHR1, CDHR2, CDHR5, CDKN1A, CDKN2D, CDON, CDSN, CEACAM1, CEACAM21, CEACAM3, CEACAM5, CEACAM8, CEBPB, CELA3A, CEP20, CEP43, CEP85, CERT1, CES1, CES2, CES3, CETN2, CFC1, CGA, CGREF1, CHAC2, CHGB, CHI3L1, CHIT1, CHL1, CHMP1A, CHRDL1, CHRDL2, CIAPIN1, CKAP4, CLC, CLEC10A, CLEC11A, CLEC14A, CLEC1A, CLEC1B, CLEC4A, CLEC4C, CLEC4D, CLEC4G, CLEC5A, CLEC6A, CLEC7A, CLIP2, CLMP, CLPS, CLSPN, CLSTN1, CLSTN2, CLTA, CLUL1, CNDP1, CNPY4, CNST, CNTN1, CNTN2, CNTN3, CNTN4, CNTN5, CNTNAP2, COL18A1, COL1A1, COL4A1, COL6A3, COL9A1, COLEC12, COMP, COMT, CORO1A, COX5B, CPA1, CPA2, CPB1, CPE, CPM, CPPED1, CPVL, CPXM1, CR2, CRACR2A, CRADD, CREG1, CRELD2, CRH, CRHBP, CRIM1, CRIP2, CRIPTO, CRISP2, CRKL, CRLF1, CRNN, CRTAC1, CRTAM, CSF1, CSF3, CST3, CST5, CST6, CST7, CSTB, CTF1, CTRB1, CTRC, CTSB, CTSC, CTSD, CTSF, CTSH, CTSL, CTSO, CTSS, CTSV, CTSZ, CX3CL1, CXADR, CXCL1, CXCL10, CXCL11, CXCL12, CXCL13, CXCL14, CXCL16, CXCL17, CXCL3, CXCL5, CXCL6, CXCL8, CXCL9, DAB2, DAG1, DAPP1, DARS1, DBI, DBNL, DCBLD2, DCN, DCTN1, DCTN2, DCTN6, DCTPP1, DCXR, DDAH1, DDC, DDR1, DECR1, DFFA, DIABLO, DKK1, DKK3, DKK4, DKKL1, DLK1, DLL1, DNAJA2, DNAJB1, DNAJB8, DNER, DNMBP, DNPH1, DOK2, DPEP1, DPEP2, DPP10, DPP4, DPP6, DPP7, DPT, DPY30, DRAXIN, DRG2, DSC2, DSG2, DSG3, DSG4, DTX3, DUSP3, EBAG9, ECE1, EDA2R, EDAR, EDIL3, EFEMP1, EFNA1, EFNA4, EGF, EGFL7, EGFR, EGLN1, EIF4B, EIF4G1, ELOA, ENAH, ENG, ENO1, ENO2, ENPP2, ENPP5, ENPP7, ENTPD2, ENTPD5, ENTPD6, EPCAM, EPHA1, EPHA2, EPHB4, EPHB6, EPHX2, EPO, EPS8L2, ERBB2, ERBB3, ERBB4, ERBIN, EREG, ERP44, ESAM, ESM1, EZR, F11R, F2R, F3, F7, F9, FABP1, FABP2, FABP4, FABP5, FABP6, FABP9, FADD, FAM3B, FAM3C, FAP, FAS, FASLG, FBP1, FCAR, FCER2, FCGR2A, FCGR2B, FCGR3B, FCN2, FCRL1, FCRL2, FCRL3, FCRL5, FCRL6, FCRLB, FEN1, FES, FETUB, FGF19, FGF2, FGF21, FGF23, FGF5, FGFBP1, FGFR2, FGR, FHIT, FIS1, FKBP1B, FKBP4, FKBP5, FLI1, FLRT2, FLT1, FLT3, FLT3LG, FLT4, FOLR1, FOLR2, FOLR3, FOXO1, FOXO3, FRZB, FST, FSTL3, FUCA1, FURIN, FUS, FUT8, FXN, FXYD5, FYB1, GAL, GALNT10, GALNT2, GALNT3, GALNT7, GAS6, GBP2, GBP4, GCG, GCNT1, GDF15, GDF2, GDNF, GFAP, GFER, GFRA1, GFRA2, GFRA3, GGH, GGT1, GGT5, GHRL, GKN1, GLB1, GLO1, GLOD4, GLRX, GMPR, GNE, GNLY, GOLM2, GOPC, GP1BA, GP2, GP6, GPA33, GPC1, GPC5, GPNMB, GPR37, GRAP2, GRK5, GRN, GRPEL1, GSAP, GSTA1, GSTA3, GSTP1, GUCA2A, GUSB, GYS1, GZMA, GZMB, GZMH, HAO1, HARS1, HAVCR1, HAVCR2, HBEGF, HBQ1, HCLS1, HDGF, HEXIM1, HGF, HGS, HLA-DRA, HLA-E, HMBS, HMOX1, HMOX2, HNMT, HNRNPK, HPCAL1, HPGDS, HS3ST3B1, HS6ST1, HSD11B1, HSPA1A, HSPB1, HSPB6, HSPG2, HTRA2, HYAL1, HYOU1, ICA1, ICAM1, ICAM2, ICAM3, ICAM4, ICAM5, ICOSLG, IDI2, IDS, IDUA, IFNG, IFNGR1, IFNGR2, IFNL1, IFNLR1, IGF1R, IGF2R, IGFBP1, IGFBP2, IGFBP3, IGFBP4, IGFBP6, IGFBP7, IGFBPL1, IGSF3, IGSF8, IKBKG, IKZF2, IL10, IL10RA, IL10RB, IL12B, IL12RB1, IL13, IL13RA1, IL15, IL15RA, IL16, IL17C, IL17D, IL17F, IL17RA, IL17RB, IL18, IL18BP, IL18R1, IL18RAP, IL19, IL1B, IL1R1, IL1R2, IL1RAP, IL1RN, IL22RA1, IL2RA, IL32, IL33R, IL34, IL36R, IL3RA, IL4R, IL5RA, IL6, IL6R, IL6ST, IL7, IL7R, ILKAP, IMPA1, ING1, INHBC, INPP1, IPCEF1, IQGAP2, IRAG2, IRAK1, IRAK4, ISLR2, ISM1, ITGA11, ITGA5, ITGA6, ITGAM, ITGAV, ITGB1, ITGB1BP2, ITGB2, ITGB5, ITGB6, ITGB7, ITIH3, ITM2A, JAM2, JCHAIN, KAZALD1, KDR, KEL, KIFBP, KIR2DL3, KIR3DL1, KIRREL2, KIT, KITLG, KLB, KLK1, KLK10, KLK11, KLK12, KLK13, KLK14, KLK4, KLK6, KLK8, KLRB1, KLRD1, KRT18, KRT19, KRT5, KYAT1, KYNU, L1CAM, LACTB2, LAG3, LAIR1, LAIR2, LAMA4, LAMP2, LAMP3, LAT, LAT2, LAYN, LBP, LBR, LCN2, LDLR, LEFTY2, LEP, LEPR, LGALS1, LGALS3, LGALS4, LGALS8, LGALS9, LGMN, LHB, LHPP, LIFR, LILRA2, LILRA5, LILRB1, LILRB2, LILRB4, LILRB5, LPL, LPO, LRIG1, LRP1, LRP11, LRPAP1, LRRC25, LRRN1, LSP1, LTA, LTA4H, LTBP2, LTBP3, LTBR, LXN, LY6D, LY75, LY9, LY96, LYAR, LYN, LYPD3, LYPD8, MAGED1, MANF, MANSC1, MAP2K6, MAP3K5, MAP4K5, MAPK9, MARCO, MASP1, MATN2, MATN3, MAVS, MAX, MB, MCAM, MCFD2, MDGA1, MDK, MED18, MEGF10, MEGF9, MEP1B, MEPE, MERTK, MESD, MET, METAP1D, METAP2, MFAP5, MFGE8, MGLL, MGMT, MIA, MIF, MILR1, MITD1, MLN, MME, MMP1, MMP10, MMP12, MMP13, MMP3, MMP7, MMP8, MMP9, MNDA, MOG, MPHOSPH8, MPI, MPIG6B, MPO, MSLN, MSMB, MSR1, MSRA, MSTN, MUC13, MUC16, MYO9B, MYOC, MZB1, MZT1, NAAA, NADK, NBL1, NBN, NCAM1, NCAM2, NCAN, NCF2, NCK2, NCLN, NCR1, NCS1, NECTIN2, NECTIN4, NEFL, NELL1, NELL2, NFASC, NFATC1, NFATC3, NFKBIE, NID1, NID2, NINJ1, NME3, NMNAT1, NOMO1, NOS1, NOS3, NOTCH1, NOTCH3, NPDC1, NPPB, NPPC, NPTX1, NPTXR, NPY, NRCAM, NRP1, NRP2, NRTN, NSFL1C, NT5C3A, NT5E, NTF3, NTF4, NTRK2, NTRK3, NUB1, NUCB2, NUDC, NUDT2, NUDT5, OBP2B, ODAM, OGFR, OGN, OLR1, OMD, OMG, OPTC, OSCAR, OSM, OSMR, OXT, P4HB, PADI2, PADI4, PAEP, PAG1, PAK4, PAM, PAMR1, PAPPA, PARK7, PARP1, PBLD, PCDH1, PCDH17, PCOLCE, PCSK9, PDCD1, PDCD1LG2, PDCD5, PDCD6, PDGFA, PDGFB, PDGFC, PDGFRA, PDGFRB, PDLIM7, PEAR1, PEBP1, PECAM1, PFKFB2, PGF, PGLYRP1, PI3, PIGR, PIK3AP1, PIK3IP1, PILRA, PILRB, PKLR, PLA2G10, PLA2G15, PLA2G1B, PLA2G2A, PLA2G4A, PLA2G7, PLAT, PLAU, PLAUR, PLIN3, PLPBP, PLTP, PLXDC1, PLXNA4, PLXNB2, PLXNB3, PM20D1, PMVK, PNLIPRP2, PNPT1, PODXL, PODXL2, POLR2F, PON2, PON3, PPCDC, PPIB, PPME1, PPP1R12A, PPP1R2, PPP1R9B, PPP3R1, PPY, PRCP, PRDX1, PRDX3, PRDX5, PRDX6, PRKAB1, PRKAR1A, PRKRA, PRL, PROC, PROK1, PRSS2, PRSS27, PRSS8, PRTFDC1, PRTG, PRTN3, PSG1, PSIP1, PSMD9, PSME1, PSME2, PSMG3, PSPN, PSRC1, PTGDS, PTH1R, PTN, PTPN1, PTPN6, PTPRF, PTPRM, PTPRN2, PTPRS, PTS, PTX3, PVALB, PVR, PXN, QDPR, QPCT, RAB6A, RABEPK, RABGAP1L, RAD23B, RARRES1, RARRES2, RASSF2, RBP2, RBP5, RCOR1, REG1A, REG1B, REG3A, REG4, RELT, REN, RET, RETN, RGMA, RGMB, RGS8, RHOC, RIGI, RILP, RNASE3, RNASET2, ROBO1, ROBO2, ROR1, RP2, RRM2, RRM2B, RSPO1, RSPO3, RTBDN, RTN4R, RUVBL1, RWDD1, S100A11, S100A12, S100A16, S100A4, S100P, SAMD9L, SCAMP3, SCARA5, SCARB1, SCARB2, SCARF1, SCARF2, SCG2, SCG3, SCGB1A1, SCGB3A2, SCGN, SCLY, SCP2, SCRN1, SDC1, SDC4, SELE, SELP, SELPLG, SEMA3F, SEMA4C, SEMA4D, SEMA7A, SEPTIN9, SERPINA11, SERPINA12, SERPINA9, SERPINB1, SERPINB5, SERPINB6, SERPINB8, SERPINB9, SERPINE1, SESTD1, SETMAR, SEZ6L, SEZ6L2, SF3B4, SFRP1, SFTPA1, SFTPA2, SFTPD, SH2B3, SH2D1A, SHMT1, SIAE, SIGLEC1, SIGLEC10, SIGLEC5, SIGLEC6, SIGLEC7, SIGLEC9, SIRPA, SIRPB1, SIRT2, SIT1, SKAP1, SKAP2, SLAMF1, SLAMF6, SLAMF7, SLAMF8, SLC16A1, SLC27A4, SLC39A14, SLC39A5, SLIT2, SLITRK2, SLITRK6, SMAD1, SMAD5, SMOC1, SMOC2, SMPD1, SMPDL3A, SNAP23, SNAP29, SNCG, SNX9, SOD1, SOD2, SORCS2, SORD, SORT1, SOST, SPARC, SPARCL1, SPINK1, SPINK4, SPINK5, SPINK6, SPINT1, SPINT2, SPOCK1, SPON1, SPON2, SPP1, SPRY2, SRC, SRP14, SRPK2, SSC4D, SSC5D, ST3GAL1, ST6GAL1, STAMBP, STAT5B, STC1, STC2, STIP1, STK11, STK24, STK4, STX16, STX4, STX6, STX8, SUGT1, SULT1A1, SULT2A1, SUMF2, SUSD1, SUSD2, TACC3, TACSTD2, TAFA5, TARBP2, TBC1D17, TBC1D23, TBC1D5, TBCB, TBCC, TBL1X, TCL1A, TCN2, TDRKH, TEK, TFF1, TFF2, TFF3, TFPI, TFPI2, TFRC, TGFA, TGFB1, TGFBI, TGFBR2, TGFBR3, TGM2, THBD, THBS2, THBS4, THOP1, THPO, THY1, TIA1, TIE1, TIGAR, TIMD4, TIMP1, TIMP3, TIMP4, TINAGL1, TJAP1, TLR3, TMPRSS15, TMPRSS5, TMSB10, TNC, TNF, TNFAIP8, TNFRSF10A, TNFRSF10B, TNFRSF10C, TNFRSF11A, TNFRSF11B, TNFRSF12A, TNFRSF13B, TNFRSF13C, TNFRSF14, TNFRSF19, TNFRSF1A, TNFRSF1B, TNFRSF21, TNFRSF4, TNFRSF6B, TNFRSF8, TNFRSF9, TNFSF10, TNFSF11, TNFSF12, TNFSF13, TNFSF13B, TNFSF14, TNR, TNXB, TP53, TP53INP1, TPMT, TPP1, TPPP3, TPSAB1, TRAF2, TREM2, TREML2, TRIAP1, TRIM21, TRIM5, TSHB, TSPAN1, TST, TXLNA, TXNDC15, TXNDC5, TXNRD1, TYMP, TYRO3, UBAC1, ULBP2, UMOD, USO1, USP8, UXS1, VAMP5, VASH1, VASN, VAT1, VCAM1, VCAN, VEGFA, VEGFC, VEGFD, VMO1, VNN2, VPS37A, VPS53, VSIG4, VSIR, VSTM1, VSTM2L, VTA1, VTCN1, VWA1, VWC2, VWF, WARS1, WAS, WASF1, WASF3, WFDC12, WFDC2, WFIKKN1, WFIKKN2, WIF1, WNT9A, WWP2, XCL1, XG, XPNPEP2, XRCC4, YES1, YTHDF3, ZBTB16, ZBTB17
Column: 41467_2024_51744_MOESM9_ESM.xlsx-Supplementary_Data_6-Unnamed_6

Genes (100): ACP6, ACY1, ALPP, ANG, BCAM, BST1, BST2, BTN3A2, C4BPB, CBLIF, CCL15, CCL19, CCL21, CCS, CD160, CD163, CD209, CD300LF, CD33, CDH17, CDH5, CEACAM5, CGREF1, CKAP4, CLEC1A, CLEC4C, CLEC7A, CPA2, CPE, CRIPTO, CTSH, CXADR, DCXR, DLK1, ENPP2, ENPP5, ENPP7, ERP44, F3, FAS, FCGR2A, FCGR2B, FCRLB, FETUB, FGF2, FLT3LG, FOLR3, FUCA1, GALNT2, GBP4, GDF15, GP2, GRN, GSTA1, GUSB, HBQ1, IGFBPL1, IL19, IL1RAP, IL33R, IL36R, IL6, ITGB7, KLK1, KLK12, LDLR, LRP1, LRRN1, LTA, LTBR, MDGA1, MEGF10, MEGF9, MEP1B, MME, MUC13, NPTXR, NT5E, OXT, PAEP, PLA2G2A, PLA2G7, PM20D1, PRSS27, PSG1, PTPRM, RBP5, RNASE3, SELE, SERPINB8, SPINK4, SSC4D, TACSTD2, TGFB1, TGM2, TLR3, TMPRSS15, UMOD, VEGFA, VNN2
Column: 41467_2024_51744_MOESM13_ESM.xlsx-Supplementary_Data_10-Unnamed_2; 41467_2024_51744_MOESM15_ESM.xlsx-Supplementary_Data_12-Unnamed_2; 41467_2024_51744_MOESM16_ESM.xlsx-Supplementary_Data_13-Unnamed_2

Genes (218): ACE2, ACP6, ACY1, ADA, ADGRG1, ADH4, AFP, AGRP, AGXT, ALCAM, ALDH1A1, ALPP, AMN, ANPEP, APOM, BCL2L11, BLMH, BPIFB1, BRK1, BST1, BST2, C19orf12, CA3, CA5A, CBLIF, CCL15, CCL16, CCL18, CCL25, CCN1, CCN4, CCS, CD209, CD276, CD300LF, CD33, CD70, CD8A, CDCP1, CDH1, CDH15, CDH17, CDH6, CEACAM1, CEACAM21, CEACAM5, CES1, CGA, CGREF1, CHIT1, CLEC14A, CLEC4C, CLEC7A, CNTN3, CNTN5, COMP, CPE, CREG1, CRIPTO, CSTB, CTSO, CXADR, CXCL6, DCXR, DDAH1, DDC, DDR1, DKKL1, DLK1, ENPP2, ENPP5, ENPP7, ERP44, F3, FAS, FBP1, FCAR, FCGR2A, FCGR2B, FCGR3B, FCRL3, FCRLB, FGF2, FGF21, FGF5, FLRT2, FLT4, FOLR3, FUCA1, GALNT10, GALNT3, GAS6, GBP4, GDF15, GFAP, GGH, GP2, GRN, GSTA1, GSTA3, GUSB, HAO1, HAVCR1, HBQ1, HDGF, HMOX2, HNMT, HSD11B1, ICAM4, IDI2, IFNGR2, IGF2R, IGFBP3, IGFBP7, IGFBPL1, IGSF3, IL18R1, IL19, IL1R1, IL1RAP, IL32, IL33R, IL4R, IL6, IL7R, ISLR2, KIR3DL1, KLB, KLK1, KLK12, KRT18, KYNU, LAIR1, LAYN, LBP, LDLR, LEFTY2, LILRB2, LILRB5, LRRN1, LYPD3, MARCO, MATN3, MDGA1, MEGF10, MEGF9, MEP1B, MIA, MME, MSMB, MUC13, MUC16, NCAM1, NELL2, NPTX1, NT5E, OBP2B, OGN, OSMR, OXT, PAEP, PBLD, PDCD6, PILRA, PILRB, PLA2G15, PLA2G2A, PLAUR, PM20D1, PNLIPRP2, PRCP, PROK1, PRSS27, PRSS8, PSG1, PTS, PVALB, RBP5, RETN, SCLY, SELE, SERPINA11, SERPINA12, SERPINB8, SHMT1, SIGLEC5, SIGLEC9, SIRPA, SLAMF8, SMOC1, SMPD1, SMPDL3A, SNCG, SORCS2, SORD, SPINK4, SPON1, ST3GAL1, SULT2A1, TACSTD2, TFPI, TGFB1, THBS2, THOP1, TLR3, TMPRSS15, TNC, TNFRSF10B, TNFRSF11A, TNFSF12, TREM2, TSPAN1, UMOD, VEGFA, VMO1, VNN2, VSTM1, VSTM2L
Column: 41467_2024_51744_MOESM14_ESM.xlsx-Supplementary_Data_11-Unnamed_2

Genes (20): CCS, CD300LF, CDH5, CLEC4C, CRIPTO, CXADR, FCGR2A, FCGR2B, FOLR3, FUCA1, IGFBPL1, LDLR, MEP1B, MME, NT5E, PAEP, PLA2G2A, PLA2G7, PSG1, TLR3
Column: 41467_2024_51744_MOESM17_ESM.xlsx-Supplementary_Data_14-Unnamed_1

Genes (31): BST2, CCS, CD160, CD300LF, CDH5, CLEC4C, CPA2, CXADR, DCXR, ENPP7, ERP44, FCGR2A, FETUB, FGF2, FLT3LG, FUCA1, GBP4, HBQ1, IGFBPL1, IL6, LDLR, LTBR, MME, NPTXR, NT5E, PSG1, RBP5, RNASE3, TGM2, TLR3, VNN2
Column: 41467_2024_51744_MOESM18_ESM.xlsx-Supplementary_Data_15-Unnamed_3

Genes (100): ACP6, ACY1, ALPP, ANG, BCAM, BST1, BST2, BTN3A2, CBLIF, CCL15, CCL19, CCL21, CCS, CD160, CD163, CD209, CD300LF, CD33, CDH17, CDH5, CEACAM5, CGREF1, CKAP4, CKMT1B, CLEC1A, CLEC4C, CLEC7A, CPA2, CPE, CRIPTO, CTSH, CXADR, DCXR, DLK1, ENPP2, ENPP5, ENPP7, ERP44, F3, FAS, FCGR2A, FCGR2B, FCRLB, FETUB, FGF2, FLT3LG, FOLR3, FUCA1, GALNT2, GBP4, GDF15, GP2, GRN, GSTA1, GUSB, HBQ1, IGFBPL1, IL19, IL1RAP, IL33R, IL36R, IL6, ITGB7, KLK1, KLK12, LDLR, LRP1, LRRN1, LTA, LTBR, MDGA1, MEGF10, MEGF9, MEP1B, MME, MUC13, NPTXR, NT5E, OXT, PAEP, PLA2G2A, PLA2G7, PM20D1, PRSS27, PSG1, PTPRM, RBP5, RNASE3, SELE, SERPINB8, SPINK4, SSC4D, TACSTD2, TGFB1, TGM2, TLR3, TMPRSS15, UMOD, VEGFA, VNN2
Column: 41467_2024_51744_MOESM19_ESM.xlsx-Supplementary_Data_16-Unnamed_2

Genes (101): ACP6, ACY1, ALPP, ANG, BCAM, BST1, BST2, BTN3A2, C4BPB, CBLIF, CCL15, CCL19, CCL21, CCS, CD160, CD163, CD209, CD300LF, CD33, CDH17, CDH5, CEACAM5, CGREF1, CKAP4, CKMT1B, CLEC1A, CLEC4C, CLEC7A, CPA2, CPE, CRIPTO, CTSH, CXADR, DCXR, DLK1, ENPP2, ENPP5, ENPP7, ERP44, F3, FAS, FCGR2A, FCGR2B, FCRLB, FETUB, FGF2, FLT3LG, FOLR3, FUCA1, GALNT2, GBP4, GDF15, GP2, GRN, GSTA1, GUSB, HBQ1, IGFBPL1, IL19, IL1RAP, IL33R, IL36R, IL6, ITGB7, KLK1, KLK12, LDLR, LRP1, LRRN1, LTA, LTBR, MDGA1, MEGF10, MEGF9, MEP1B, MME, MUC13, NPTXR, NT5E, OXT, PAEP, PLA2G2A, PLA2G7, PM20D1, PRSS27, PSG1, PTPRM, RBP5, RNASE3, SELE, SERPINB8, SPINK4, SSC4D, TACSTD2, TGFB1, TGM2, TLR3, TMPRSS15, UMOD, VEGFA, VNN2
Column: 41467_2024_51744_MOESM23_ESM.xlsx-Supplementary_Data_20-Unnamed_4

Genes (1454): AARSD1, ABHD14B, ABL1, ACAA1, ACAN, ACE2, ACOX1, ACP5, ACP6, ACTA2, ACTN4, ACVRL1, ACY1, ADA, ADA2, ADAM15, ADAM22, ADAM23, ADAM8, ADAMTS13, ADAMTS15, ADAMTS16, ADAMTS8, ADCYAP1R1, ADGRB3, ADGRE2, ADGRE5, ADGRG1, ADGRG2, ADH4, ADM, AFP, AGER, AGR2, AGR3, AGRN, AGRP, AGXT, AHCY, AHSP, AIF1, AIFM1, AK1, AKR1B1, AKR1C4, AKT1S1, AKT3, ALCAM, ALDH1A1, ALDH3A1, ALPP, AMBN, AMBP, AMFR, AMIGO2, AMN, AMY2A, AMY2B, ANG, ANGPT1, ANGPT2, ANGPTL1, ANGPTL2, ANGPTL3, ANGPTL4, ANGPTL7, ANKRD54, ANPEP, ANXA10, ANXA11, ANXA3, ANXA4, ANXA5, AOC1, AOC3, APBB1IP, APEX1, APLP1, APOH, APOM, APP, APRT, AREG, ARG1, ARHGAP1, ARHGAP25, ARHGEF12, ARID4B, ARNT, ARSA, ARSB, ART3, ARTN, ASAH2, ASGR1, ATF2, ATG4A, ATOX1, ATP5IF1, ATP5PO, ATP6AP2, ATP6V1D, ATP6V1F, ATXN10, AXIN1, AXL, AZU1, B4GALT1, B4GAT1, BACH1, BAG3, BAG6, BAIAP2, BAMBI, BANK1, BAX, BCAM, BCAN, BCL2L11, BCR, BGN, BID, BIN2, BIRC2, BLMH, BLVRB, BMP4, BMP6, BOC, BPIFB1, BRK1, BSG, BST1, BST2, BTC, BTN2A1, BTN3A2, C19orf12, C1QA, C1QTNF1, C2, C2CD2L, C4BPB, CA1, CA11, CA12, CA13, CA14, CA2, CA3, CA4, CA5A, CA6, CA9, CALB1, CALB2, CALCA, CALCOCO1, CAMKK1, CANT1, CAPG, CARHSP1, CASP1, CASP10, CASP2, CASP3, CASP8, CBLIF, CBLN4, CC2D1A, CCDC80, CCL11, CCL13, CCL14, CCL15, CCL16, CCL17, CCL18, CCL19, CCL2, CCL20, CCL21, CCL22, CCL23, CCL24, CCL25, CCL26, CCL27, CCL28, CCL3, CCL4, CCL5, CCL7, CCL8, CCN1, CCN2, CCN3, CCN4, CCN5, CCS, CCT5, CD109, CD14, CD160, CD163, CD164, CD177, CD1C, CD200, CD200R1, CD207, CD209, CD22, CD244, CD27, CD274, CD276, CD28, CD2AP, CD300C, CD300E, CD300LF, CD300LG, CD302, CD33, CD34, CD38, CD4, CD40, CD40LG, CD46, CD48, CD5, CD55, CD58, CD59, CD6, CD63, CD69, CD70, CD74, CD79B, CD83, CD84, CD8A, CD93, CD99, CD99L2, CDC27, CDC37, CDCP1, CDH1, CDH15, CDH17, CDH2, CDH3, CDH5, CDH6, CDHR1, CDHR2, CDHR5, CDKN1A, CDKN2D, CDNF, CDON, CDSN, CEACAM1, CEACAM21, CEACAM3, CEACAM5, CEACAM8, CEBPB, CELA3A, CEP164, CEP20, CEP43, CEP85, CERT1, CES1, CES2, CES3, CETN2, CFC1, CGA, CGREF1, CHAC2, CHEK2, CHGB, CHI3L1, CHIT1, CHL1, CHMP1A, CHRDL1, CHRDL2, CIAPIN1, CKAP4, CLC, CLEC10A, CLEC11A, CLEC14A, CLEC1A, CLEC1B, CLEC4A, CLEC4C, CLEC4D, CLEC4G, CLEC5A, CLEC6A, CLEC7A, CLIP2, CLMP, CLPP, CLPS, CLSPN, CLSTN1, CLSTN2, CLTA, CLUL1, CNDP1, CNPY2, CNPY4, CNST, CNTN1, CNTN2, CNTN3, CNTN4, CNTN5, CNTNAP2, COL18A1, COL1A1, COL4A1, COL6A3, COL9A1, COLEC12, COMP, COMT, COPE, CORO1A, COX5B, CPA1, CPA2, CPB1, CPE, CPM, CPPED1, CPVL, CPXM1, CR2, CRACR2A, CRADD, CREG1, CRELD2, CRH, CRHBP, CRHR1, CRIM1, CRIP2, CRIPTO, CRISP2, CRKL, CRLF1, CRNN, CRTAC1, CRTAM, CRX, CSF1, CSF2RA, CSF3, CST3, CST5, CST6, CST7, CSTB, CTF1, CTRB1, CTRC, CTSB, CTSC, CTSD, CTSF, CTSH, CTSL, CTSO, CTSS, CTSV, CTSZ, CX3CL1, CXADR, CXCL1, CXCL10, CXCL11, CXCL12, CXCL13, CXCL14, CXCL16, CXCL17, CXCL3, CXCL5, CXCL6, CXCL8, CXCL9, DAB2, DAG1, DAPP1, DARS1, DBI, DBNL, DCBLD2, DCN, DCTN1, DCTN2, DCTN6, DCTPP1, DCXR, DDAH1, DDC, DDR1, DECR1, DFFA, DGKZ, DIABLO, DKK1, DKK3, DKK4, DKKL1, DLK1, DLL1, DNAJA2, DNAJB1, DNAJB8, DNER, DNMBP, DNPH1, DOK2, DPEP1, DPEP2, DPP10, DPP4, DPP6, DPP7, DPT, DPY30, DRAXIN, DRG2, DSC2, DSG2, DSG3, DSG4, DTX3, DUOX2, DUSP3, EBAG9, ECE1, EDA2R, EDAR, EDIL3, EFEMP1, EFNA1, EFNA4, EGF, EGFL7, EGFR, EGLN1, EIF4B, EIF4EBP1, EIF4G1, EIF5A, ELOA, ENAH, ENG, ENO1, ENO2, ENPP2, ENPP5, ENPP7, ENTPD2, ENTPD5, ENTPD6, EPCAM, EPHA1, EPHA10, EPHA2, EPHB4, EPHB6, EPHX2, EPO, EPS8L2, ERBB2, ERBB3, ERBB4, ERBIN, EREG, ERP44, ESAM, ESM1, EZR, F11R, F2R, F3, F7, F9, FABP1, FABP2, FABP4, FABP5, FABP6, FABP9, FADD, FAM3B, FAM3C, FAP, FAS, FASLG, FBP1, FCAR, FCER2, FCGR2A, FCGR2B, FCGR3B, FCN2, FCRL1, FCRL2, FCRL3, FCRL5, FCRL6, FCRLB, FEN1, FES, FETUB, FGF19, FGF2, FGF21, FGF23, FGF5, FGFBP1, FGFR2, FGR, FHIT, FIS1, FKBP1B, FKBP4, FKBP5, FKBP7, FLI1, FLRT2, FLT1, FLT3, FLT3LG, FLT4, FMNL1, FMR1, FOLR1, FOLR2, FOLR3, FOSB, FOXO1, FOXO3, FRZB, FST, FSTL3, FUCA1, FURIN, FUS, FUT8, FXN, FXYD5, FYB1, GAL, GALNT10, GALNT2, GALNT3, GALNT7, GAS6, GBP2, GBP4, GCG, GCNT1, GDF15, GDF2, GDNF, GFAP, GFER, GFOD2, GFRA1, GFRA2, GFRA3, GGA1, GGH, GGT1, GGT5, GH1, GH2, GHRHR, GHRL, GKN1, GLB1, GLO1, GLOD4, GLRX, GLT8D2, GMPR, GNE, GNLY, GOLM2, GOPC, GP1BA, GP2, GP6, GPA33, GPC1, GPC5, GPKOW, GPNMB, GPR37, GRAP2, GRK5, GRN, GRPEL1, GSAP, GSTA1, GSTA3, GSTP1, GUCA2A, GUSB, GYS1, GZMA, GZMB, GZMH, HAGH, HAO1, HARS1, HAVCR1, HAVCR2, HBEGF, HBQ1, HCLS1, HDGF, HEBP1, HEXIM1, HGF, HGS, HK2, HLA-DRA, HLA-E, HMBS, HMOX1, HMOX2, HNMT, HNRNPK, HPCAL1, HPGDS, HS3ST3B1, HS6ST1, HSD11B1, HSP90B1, HSPA1A, HSPB1, HSPB6, HSPG2, HTRA2, HYAL1, HYOU1, ICA1, ICAM1, ICAM2, ICAM3, ICAM4, ICAM5, ICOSLG, IDI2, IDS, IDUA, IFNG, IFNGR1, IFNGR2, IFNL1, IFNLR1, IGF1R, IGF2R, IGFBP1, IGFBP2, IGFBP3, IGFBP4, IGFBP6, IGFBP7, IGFBPL1, IGSF3, IGSF8, IKBKG, IKZF2, IL10, IL10RA, IL10RB, IL11, IL12B, IL12RB1, IL13, IL13RA1, IL15, IL15RA, IL16, IL17A, IL17C, IL17D, IL17F, IL17RA, IL17RB, IL18, IL18BP, IL18R1, IL18RAP, IL19, IL1A, IL1B, IL1R1, IL1R2, IL1RAP, IL1RN, IL2, IL20, IL20RA, IL22RA1, IL24, IL2RA, IL2RB, IL32, IL33, IL33R, IL34, IL36R, IL3RA, IL4, IL4R, IL5, IL5RA, IL6, IL6R, IL6ST, IL7, IL7R, ILKAP, IMPA1, ING1, INHBC, INPP1, INPPL1, IPCEF1, IQGAP2, IRAG2, IRAK1, IRAK4, ISLR2, ISM1, ITGA11, ITGA5, ITGA6, ITGAM, ITGAV, ITGB1, ITGB1BP1, ITGB1BP2, ITGB2, ITGB5, ITGB6, ITGB7, ITIH3, ITM2A, IVD, JAM2, JCHAIN, JUN, KAZALD1, KCNIP4, KDR, KEL, KIFBP, KIR2DL3, KIR3DL1, KIRREL2, KIT, KITLG, KLB, KLK1, KLK10, KLK11, KLK12, KLK13, KLK14, KLK4, KLK6, KLK8, KLRB1, KLRD1, KRT14, KRT18, KRT19, KRT5, KYAT1, KYNU, L1CAM, LACTB2, LAG3, LAIR1, LAIR2, LAMA4, LAMP2, LAMP3, LAP3, LAT, LAT2, LAYN, LBP, LBR, LCN2, LDLR, LEFTY2, LEP, LEPR, LGALS1, LGALS3, LGALS4, LGALS8, LGALS9, LGMN, LHB, LHPP, LIF, LIFR, LILRA2, LILRA5, LILRB1, LILRB2, LILRB4, LILRB5, LPCAT2, LPL, LPO, LRIG1, LRP1, LRP11, LRPAP1, LRRC25, LRRN1, LSM1, LSP1, LTA, LTA4H, LTBP2, LTBP3, LTBR, LTO1, LXN, LY6D, LY75, LY9, LY96, LYAR, LYN, LYPD1, LYPD3, LYPD8, MAD1L1, MAEA, MAGED1, MANF, MANSC1, MAP2K6, MAP3K5, MAP4K5, MAPK9, MAPT, MARCO, MASP1, MATN2, MATN3, MAVS, MAX, MB, MCAM, MCFD2, MDGA1, MDK, MED18, MEGF10, MEGF9, MEP1B, MEPE, MERTK, MESD, MET, METAP1, METAP1D, METAP2, MFAP3, MFAP5, MFGE8, MGLL, MGMT, MIA, MIF, MILR1, MITD1, MLN, MME, MMP1, MMP10, MMP12, MMP13, MMP3, MMP7, MMP8, MMP9, MNDA, MOG, MPHOSPH8, MPI, MPIG6B, MPO, MRPL46, MSLN, MSMB, MSR1, MSRA, MSTN, MTPN, MUC13, MUC16, MVK, MYO9B, MYOC, MZB1, MZT1, NAAA, NADK, NAMPT, NBL1, NBN, NCAM1, NCAM2, NCAN, NCF2, NCK2, NCLN, NCR1, NCS1, NDRG1, NDUFS6, NECTIN2, NECTIN4, NEFL, NELL1, NELL2, NFASC, NFATC1, NFATC3, NFKBIE, NGF, NID1, NID2, NINJ1, NME3, NMNAT1, NOMO1, NOS1, NOS3, NOTCH1, NOTCH3, NPDC1, NPM1, NPPB, NPPC, NPTN, NPTX1, NPTXR, NPY, NRCAM, NRP1, NRP2, NRTN, NSFL1C, NT5C3A, NT5E, NTF3, NTF4, NTRK2, NTRK3, NUB1, NUCB2, NUDC, NUDT2, NUDT5, NXPH1, OBP2B, ODAM, OGFR, OGN, OLR1, OMD, OMG, OPTC, OSCAR, OSM, OSMR, OXT, P4HB, PADI2, PADI4, PAEP, PAG1, PAK4, PAM, PAMR1, PAPPA, PARK7, PARP1, PBLD, PCDH1, PCDH17, PCOLCE, PCSK9, PDCD1, PDCD1LG2, PDCD5, PDCD6, PDGFA, PDGFB, PDGFC, PDGFRA, PDGFRB, PDLIM7, PDP1, PEAR1, PEBP1, PECAM1, PFDN2, PFKFB2, PGF, PGLYRP1, PHOSPHO1, PI3, PIGR, PIK3AP1, PIK3IP1, PILRA, PILRB, PKLR, PLA2G10, PLA2G15, PLA2G1B, PLA2G2A, PLA2G4A, PLA2G7, PLAT, PLAU, PLAUR, PLIN1, PLIN3, PLPBP, PLTP, PLXDC1, PLXNA4, PLXNB2, PLXNB3, PM20D1, PMVK, PNLIPRP2, PNPT1, PODXL, PODXL2, POLR2F, PON2, PON3, PPCDC, PPIB, PPM1A, PPME1, PPP1R12A, PPP1R2, PPP1R9B, PPP3R1, PPY, PQBP1, PRCP, PRDX1, PRDX3, PRDX5, PRDX6, PREB, PRELP, PRKAB1, PRKAR1A, PRKCQ, PRKRA, PRL, PROC, PROK1, PRSS2, PRSS27, PRSS8, PRTFDC1, PRTG, PRTN3, PSG1, PSIP1, PSMA1, PSMD9, PSME1, PSME2, PSMG3, PSPN, PSRC1, PTEN, PTGDS, PTH1R, PTK7, PTN, PTPN1, PTPN6, PTPRF, PTPRM, PTPRN2, PTPRS, PTS, PTX3, PVALB, PVR, PXN, QDPR, QPCT, RAB37, RAB6A, RAB6B, RABEPK, RABGAP1L, RAD23B, RANGAP1, RARRES1, RARRES2, RASA1, RASSF2, RBKS, RBP2, RBP5, RCOR1, REG1A, REG1B, REG3A, REG4, RELT, REN, RET, RETN, RGMA, RGMB, RGS8, RHOC, RIGI, RILP, RNASE3, RNASET2, RNF41, ROBO1, ROBO2, ROR1, RP2, RRM2, RRM2B, RSPO1, RSPO3, RTBDN, RTN4R, RUVBL1, RWDD1, S100A11, S100A12, S100A16, S100A4, S100P, SAMD9L, SCAMP3, SCARA5, SCARB1, SCARB2, SCARF1, SCARF2, SCG2, SCG3, SCGB1A1, SCGB3A2, SCGN, SCLY, SCP2, SCRN1, SDC1, SDC4, SELE, SELP, SELPLG, SEMA3F, SEMA4C, SEMA4D, SEMA7A, SEPTIN9, SERPINA11, SERPINA12, SERPINA9, SERPINB1, SERPINB5, SERPINB6, SERPINB8, SERPINB9, SERPINE1, SESTD1, SETMAR, SEZ6L, SEZ6L2, SF3B4, SFRP1, SFTPA1, SFTPA2, SFTPD, SH2B3, SH2D1A, SHMT1, SIAE, SIGLEC1, SIGLEC10, SIGLEC15, SIGLEC5, SIGLEC6, SIGLEC7, SIGLEC9, SIRPA, SIRPB1, SIRT2, SIRT5, SIT1, SKAP1, SKAP2, SLAMF1, SLAMF6, SLAMF7, SLAMF8, SLC16A1, SLC27A4, SLC39A14, SLC39A5, SLIT2, SLITRK2, SLITRK6, SMAD1, SMAD5, SMARCA2, SMOC1, SMOC2, SMPD1, SMPDL3A, SNAP23, SNAP29, SNCG, SNX9, SOD1, SOD2, SORCS2, SORD, SORT1, SOST, SPARC, SPARCL1, SPINK1, SPINK4, SPINK5, SPINK6, SPINT1, SPINT2, SPOCK1, SPON1, SPON2, SPP1, SPRY2, SRC, SRP14, SRPK2, SSB, SSC4D, SSC5D, ST3GAL1, ST6GAL1, STAMBP, STAT5B, STC1, STC2, STIP1, STK11, STK24, STK4, STX16, STX4, STX6, STX8, STXBP3, SUGT1, SULT1A1, SULT2A1, SUMF2, SUSD1, SUSD2, TACC3, TACSTD2, TAFA5, TANK, TARBP2, TBC1D17, TBC1D23, TBC1D5, TBCB, TBCC, TBL1X, TCL1A, TCL1B, TCN2, TDRKH, TEK, TFF1, TFF2, TFF3, TFPI, TFPI2, TFRC, TGFA, TGFB1, TGFBI, TGFBR2, TGFBR3, TGM2, THBD, THBS2, THBS4, THOP1, THPO, THY1, TIA1, TIE1, TIGAR, TIMD4, TIMP1, TIMP3, TIMP4, TINAGL1, TJAP1, TLR3, TMPRSS15, TMPRSS5, TMSB10, TNC, TNF, TNFAIP8, TNFRSF10A, TNFRSF10B, TNFRSF10C, TNFRSF11A, TNFRSF11B, TNFRSF12A, TNFRSF13B, TNFRSF13C, TNFRSF14, TNFRSF19, TNFRSF1A, TNFRSF1B, TNFRSF21, TNFRSF4, TNFRSF6B, TNFRSF8, TNFRSF9, TNFSF10, TNFSF11, TNFSF12, TNFSF13, TNFSF13B, TNFSF14, TNNI3, TNR, TNXB, TP53, TP53INP1, TPMT, TPP1, TPPP3, TPSAB1, TPT1, TRAF2, TREM2, TREML2, TRIAP1, TRIM21, TRIM5, TSHB, TSLP, TSPAN1, TST, TXLNA, TXNDC15, TXNDC5, TXNRD1, TYMP, TYRO3, UBAC1, ULBP2, UMOD, USO1, USP8, UXS1, VAMP5, VASH1, VASN, VAT1, VCAM1, VCAN, VEGFA, VEGFC, VEGFD, VIM, VMO1, VNN2, VPS37A, VPS53, VSIG4, VSIR, VSTM1, VSTM2L, VTA1, VTCN1, VWA1, VWC2, VWF, WARS1, WAS, WASF1, WASF3, WFDC12, WFDC2, WFIKKN1, WFIKKN2, WIF1, WNT9A, WWP2, XCL1, XG, XPNPEP2, XRCC4, YES1, YTHDF3, ZBTB16, ZBTB17
Column: 41467_2024_51744_MOESM25_ESM.xlsx-Supplementary_Data_22-Unnamed_5; 41467_2024_51744_MOESM26_ESM.xlsx-Supplementary_Data_23-Unnamed_5

Paper: PMC11347662 (part 2 of 2)
